Gene lists read by software from the paper's tables and supplementary files (Rummagene). Names were converted to human gene symbols, whatever the organism studied; row order is not kept.

Genes (7): CD38, NGFR, THY1, ITGB1, CD4, NRP1, FCGR1A
Column: ar3682.nxml--Unnamed_0
Caption: values (at 90% specificity) and AUC values were obtained for HLA-DR and CD64 (Table **2**)  Discriminatory capability of biomarkersBiomarker candidateCD4CD11bCD29CD38CD64CD90CD271CD304HLA-DR

Paper: PMC3392796
